Gene lists read by software from the paper's tables and supplementary files (Rummagene). Names were converted to human gene symbols, whatever the organism studied; row order is not kept.

Genes (1090): MPZ, CDKL5, TGFBR1, COMTD1, DENND2C, SRGAP1, CYP26A1, GJD3, PHLDA3, HPCAL4, ZNF467, TBC1D4, GPAT2, YPEL5, BCAR3, FAM229B, RCBTB2, ECHDC2, ARVCF, SH2B2, ADAM15, TTC7B, HAS3, FN1, NEDD9, CLEC11A, SLC45A1, MCF2L2, GATA2, CAPS, GZMM, ERBB2, BMP10, UPP1, SLC66A3, PDLIM2, GIMAP1, TM4SF19, RGPD2, GLIPR1, TBC1D2, AEBP1, CD84, NEK3, GPNMB, RTN4R, BCL7C, LIMA1, GPRC5C, FAS, MMP15, MAP3K7CL, SERPINF1, PTCH1, CACNB3, PCDHB14, VDAC1, ARSA, PUS7, DHCR7, FAM171A2, NOTCH3, RNF182, RHBDL1, SPTSSB, IFI30, ASNS, RNF144A, SLIT1, DDN, IL27RA, VGF, USF3, ISM1, RORB, BMPR2, ZBTB46, RGPD3, PPP2R5B, ELOVL6, KLF10, EVPLL, APBA1, EPHB1, AAK1, PXYLP1, TTC23, SAMD10, ADIRF, DLX1, ATG16L2, CCNO, STX1A, IFI27L2, C16orf89, HR, NFIX, NLN, LYRM9, TAP1, DZIP3, FAM227B, PLGRKT, MMP11, IRAG2, LRRC39, KCNJ14, ABLIM1, ARHGAP31, ZNF597, KYAT1, RILPL1, OTOF, GPR65, FGFR3, PRR11, HDAC11, RNF168, TIGD1, MXRA7, APBA2, CFAP119, TGFA, FZD1, POLG, LAPTM4B, TRIM2, TSTD1, CAMK1, UBTF, WASF3, LRCH1, SH3BP1, TRAF1, HSPD1, FRAS1, CNTNAP1, GABARAPL1, SLC14A1, CAMKK1, HSPE1, H3C2, PHLDA1, JMJD7-PLA2G4B, PTPRJ, CNKSR1, PLD3, ZNF580, DOC2A, NHERF2, REEP2, PFDN4, PTGER4, MOB3C, ZNF469, ITGB5, KCNG3, ANO8, RAPGEF5, CFTR, NPL, SMPD1, HHIP, INPP1, TP53INP2, ZSWIM9, MERTK, CERCAM, ANKRD24, FOXD2, AKR1C1, TBX21, QRICH2, MTF1, ARSG, PCSK4, MYC, PLXNB3, MYORG, NXN, PTGDR2, YPEL1, CCNA2, ATP2B4, HLF, HID1, CSAD, CYTH4, VAMP1, MYO18B, EME2, ST3GAL1, EGLN3, THBS4, SLC35E4, S100A5, LONRF3, PLCH1, DAB1, PPOX, PLGLB1, RNF215, CDK6, SNPH, TNFRSF14, RNF125, CDHR1, CDH24, SERINC5, RAB30, EXPH5, SYCE1L, SLC37A1, SLC16A8, SLC7A7, ZDHHC11B, HYKK, GLI3, ANTKMT, H2AC4, TP53I13, GPA33, PROS1, SCAMP5, ALDOC, TMPRSS13, ALDH2, MPZL2, RASSF2, SMCHD1, ZDHHC20, SYTL3, OPTN, ABCG4, NIFK, TMCC2, PTHLH, MBLAC2, LIG4, ZNF160, ENC1, SCNN1D, CYBA, IRS1, NMNAT1, GRHL1, BHLHE23, RTN4RL1, STAC, CELSR2, ANKRD37, WDR97, TMEM158, KIFC3, RLF, ZNF503, VANGL1, SYTL1, GRIP1, ZNF396, ITGA6, MZT2A, H1-2, CHRNA2, TMEM175, PRRT4, COL15A1, MCC, GLIPR2, CTSH, TRAPPC6A, NPEPL1, CAPSL, CACFD1, RRAS, SLC16A14, PLAG1, CCR7, PIANP, B3GALNT2, SHFL, ITM2C, ABHD4, CD52, MID1, CD53, NSMF, TGFBR3, KCNMB4, MAPT, MESP1, ABCC2, RUMY1, B4GALNT3, THEMIS, ROGDI, RGMB, DDIT4, MVK, PLEC, RASGRP4, PVRIG, CTSV, IRF7, CLOCK, RRM2, GMIP, GSTM4, PDE9A, ARHGEF40, H4C8, ZNF844, GSTA4, RAB15, TCN2, ARHGAP33, ITGB4, GAB2, TAOK1, KRABD2, LY6E, NAA38, WT1, ADM, ARHGEF11, PGGHG, DRAXIN, MAPRE3, NRP1, COL4A4, NEXMIF, GIMAP5, NTNG2, TBX18, SPHK1, GAL3ST3, RGS6, MPP2, DGCR6, WWTR1, GDPD5, H1-4, DHRS1, ARL5C, ADAM23, SPATC1L, SLC9A3, HEYL, ITPKA, CRELD2, SRGAP3, USP18, HYI, DRC8, IGSF3, CPNE2, CADM4, ZNF525, THNSL1, ATP10D, KIF3A, SLC30A4, PLCL1, ID1, CACNA2D4, CKB, DLL1, WFIKKN1, ZNF775, KIRREL1, PDK1, KLF15, POLD4, AHNAK, ASIC3, MVD, DOCK1, H2BC5, GRAP2, VEGFA, PKDREJ, HDAC10, LSS, SLC6A18, SCARF2, FLT3LG, NINJ2, IL11RA, SCG5, BHLHE40, SMARCA2, JAML, FBXL15, ATP6V1B1, PMS2, TENM1, POU3F2, ICAM2, ANO9, VAV3, RTN4RL2, PPARG, BEND6, GNA15, IFFO2, TNIK, PAICS, SPEG, EFNA4, GFRA3, HMGA2, LCP2, GPR55, COL16A1, CHN2, ICA1, TMEM79, C19orf38, FBXL8, ADCK5, KLRG1, SLC4A9, CYP2E1, WDR43, KCTD12, SPRY4, TMCC3, ALOX12B, FRRS1, HLA-DOA, NBPF15, CEP128, SMIM29, VKORC1L1, ARHGAP10, MCRIP1, SHROOM2, ALDH1L1, LPAR2, H2AC13, QPCTL, ACBD4, IFI35, F12, ABCD1, TSPOAP1, SMIM14, ZSWIM5, SLC14A2, LRP4, PLPP3, RGPD1, LCT, SCG2, GDF9, CPNE7, ADCY9, PLXNC1, ARRDC3, AMIGO1, TLN2, KCNAB2, WDR88, FCHO2, DNAH11, KCNK12, TEX14, UBXN10, RAB43, CCDC74A, DNAJB5, HAGHL, PRG2, HLA-B, TPM4, TSPAN4, MST1R, H2BC11, GCSAM, CYP2U1, B3GALT4, SPON1, IFI16, NICOL1, REL, SOX5, SLC60A1, SELENON, CXCL3, DNM1, H1-5, MINDY1, MAL, GSDME, ETV6, ARMH4, CCDC13, KCNIP3, CORO6, HDAC9, TRIM7, C3orf18, DENND6B, SBK1, TMEM132A, SYNGR1, CAMSAP2, RTP5, GSE1, H3C10, PROX1, ABHD16B, SEMA6A, ITGA3, ATP6V0A4, CREB3L3, TMSB4Y, SLC29A1, HSD11B2, SLC44A5, GIMAP6, MKNK2, MDK, KIAA1217, CAMK1D, KIF5A, S100A6, CUBN, PLA2G4B, ABCA2, TET3, IL4R, TRANK1, ANK2, IL10RA, RUBCNL, SIGIRR, S100A2, PLAU, ABLIM2, SPIRE1, PDSS1, TINAGL1, MICA, JAZF1, IL3RA, TMEM187, ZCCHC24, MROH6, SLC25A29, TFAP4, TNS2, MEAK7, ZNF540, CCNB1, MCHR1, MEIOC, FOXD1, PRX, GID4, SMARCD3, ZFYVE28, PLCB2, PYCARD, ANKRD34A, LITAF, DDX21, CAPN5, BBC3, KIAA0513, BAIAP2, TRIM36, RAP1GAP2, PYROXD2, FMO4, C11orf96, RCSD1, OPLAH, SLC25A30, TRPV2, NTRK3, PROSER3, H1-3, SERAC1, TAB2, ITGB7, SMPD3, MOSPD3, BBLN, STX11, FYRD1, SHC4, PRR19, UHRF1, NAA16, S100A4, WIPI1, AVPI1, RGS12, IL4, IL2RB, SYNE1, TMEM59L, ABAT, CA9, ARHGAP45, CLIP2, HMCN1, SAT2, SLC67A1, IDUA, BEST3, TSHR, GRAMD1C, PTPRD, IL36A, CHD7, GIPR, IFI6, SPRY3, DERL3, GIMAP2, MINDY2, ANXA2, JPH1, PIGZ, PLEKHB1, RFNG, NPB, SFXN3, GRK3, HHAT, SHB, IL26, RGS1, PRRT1, CHSY3, LDHA, NOG, MUC20, EGFL8, RAB3B, BATF, PTPN12, ASGR1, NUDT19, TAMALIN, CST3, ADAT3, GNG2, MAMLD1, KHK, CTSF, VAMP5, ZKSCAN8, CCDC159, H2BC13, RND1, NFKBIL1, WFS1, NKX6-1, CENPT, NLRC5, SLC2A12, SLC22A17, TLCD3B, TLR5, CALN1, KCTD7, SLC9A9, CAND2, QSOX1, LIME1, TMEM106A, HIC1, CACHD1, BAMBI, ATOSB, TNFSF9, TTYH3, ATXN1L, ITGA5, CFAP126, KCNJ10, GTF2A1, C11orf65, RORC, DMAC1, UBTD1, SH2D1A, DOCK4, IFI27L1, NUDT10, PGPEP1L, RIPK4, ANKRD31, NDRG2, IL7R, OLFM2, GIMAP7, CHST7, NTN5, FCGBP, RNF152, EGFL7, EPHX1, MICAL2, DRP2, KDM3A, GLYCTK, FERMT2, GAD1, AIF1, COL9A3, SHISA2, BTN3A3, UNC93B1, CHST15, EIF4E3, VMAC, RNASE4, BABAM2, ZNF528, TMEM160, MAPK11, SLC4A8, GIMAP4, ZYX, IL17D, RND2, NPM2, MCF2L, DEPDC4, BMP1, ODC1, KIT, RPL22L1, GMNN, ADGRA2, PCBP4, H2AC6, NFATC1, HOXB7, HES4, DUSP5, PGK1, POU2F1, PPM1L, PWWP2B, TCAF2, CD302, PLEKHH1, ZNF121, NR1D2, GLB1L2, OSBPL7, ARHGAP23, OR10T2, UST, FGFBP2, TRARG1, AMT, SATB1, PITX1, CAPG, DSP, NMRK1, IL32, MYO1G, MRC2, SIRT4, NFKB1, SLC7A5, SMCR8, NUCLEOLIN, IGFBP2, GCNT1, MKI67, PCBD1, PPEF1, S1PR3, KIF20A, LLGL2, HBEGF, EFR3B, HAPLN3, LGALS1, PRF1, TRPC3, CHIC1, SPATA31H1, NTN1, CACNA2D2, KLHL4, ADORA2A, UNG, ARHGAP25, HEY1, SSH3, SLC6A19, PXN, EEPD1, CRACR2B, NUFIP2, SAMD15, NPM1, C17orf58, C11orf71, SLC7A11, CCNI2, ANKRD9, EGR1, RARG, TTLL7, PARD3B, PTPRE, RAB4B, RELL2, TMEM169, OSR2, DBH, SH3BP5, AMZ1, C16orf46, PCDHB2, RILP, TNFRSF13C, YPEL3, LACC1, BTN2A2, LST1, SP9, ARK2C, SCN9A, ZFP36L2, CD79A, VPS37D, HABP4, GADD45G, MCPH1, APLP1, UTP25, ADAMTS13, EFNB1, NHSL1, PLEKHF1, CASZ1, TAF1D, NRN1, TSPAN13, PRR29, TLE3, CFD, EFCAB13, ITGA4, MAFK, IZUMO4, AGPAT5, PTP4A3, EFEMP1, GLT1D1, SHC3, SCN3A, CORO2A, SAMD9L, HYCC2, IKZF3, HABP2, TMEM71, SDC3, H4C5, SCAND1, IPO4, ST6GALNAC4, KCTD6, STK32C, CXCR6, LTB, ASB16, IGFBP4, TTC32, NME3, HVCN1, FAHD2B, SP5, BNIP3L, DHRS3, SUSD4, FXYD2, PLXDC1, STRA6, NIBAN2, DUSP1, BAIAP2L2, SMAGP, HS3ST3B1, RGS3, POU2F2, PMP22, SPACA9, CCDC102B, MAGEE2, DLX4, PHACTR2, POMK, CYP46A1, C11orf68, DISP3, GCAT, TGM5, HRH1, EIF3E, BCAS3, ADAM11, SIGLEC12, TOX2, FOXO1, MEI1, GBP2, HSP90AA1, P4HA1, TXK, RGS16, FURIN, SLC41A2, CAB39L, SLC16A2, CHI3L2, TMEM52B, VANGL2, GAS1, MYH15, LIFR, PDLIM7, IGFBP6, DNMBP, EXD3, NAALADL2, ATP2B2, EID2B, FAM81A, ZNF724, GNG13, SCN2B, PLCB1, NPAS1, CERKL, SH3BGR, SNX33, LARP6, KLHDC8B, GAB3, RAG2, MT2A, TP53I3, ZNF608, TUBB2A, HES5, KMT2A, TLE1, ENDOG, SCD, GRIK5, OSBPL6, PFKFB4, SLC16A6, LARP4, MT1X, KALRN, PEX39, SLC2A3, C1QBP, HMGA1, TPST1, TESC, CXCR5, SERPINE1, CENPF, RELL1, PLD6, GPR17, GLRB, MYO5C, PLXNB1, BAX, PITPNC1, BCL9L, NT5M, SLC34A1, LURAP1, JCAD, KANK1, ERBB3, RNFT2, TMEM107, HMGCS1, DUSP2, LY96, CD96, KCNA6, FOXN2, BAHCC1, RGS9, SLC16A7, TIPE2, AUTS2, ADSS1, CIMAP3, PKP1, PCED1A, ISG20, ACVR1, COL6A1, NMB, TNXB, DLGAP4, SLC66A1, RAG1, LIMS2, HSF4, MTSS1, RENBP, TRIB2, NBL1, GUCY1A2, TPGS1, C2CD4C, REX1BD, PARP14, PHLPP1, TMEM38A, ID2, TTC21A, AK9, GBE1, LMNTD2, PPP1R16B, HCST, KRT1, ARHGEF10, RGPD8, OXTR, SLFN5, SMTN, SQOR, FZD2, ARHGAP29, S100A11, HOMER3, TRIM3, CBARP, CFAP157, CD248, ABCA7, KDM5B, ZC3HAV1L, GOLM1, HLA-DQB1, POU6F1, INAFM1, MST1, RUMY4, GIMAP8, CFP, FGFBP3, GAA, KCTD17, MVP, UBA7, MICAL1, COL5A2, PLEKHH3, ATXN1, CGN, ZNF880, CCDC78, APOBEC3D, STAG2, CELF1, ANXA2R, RUMY3, RFESD, PMAIP1, ZNF878, SEMA6C, SLC6A8, SKIL, TMPPE, PHLDB2, SPON2
Column: 41598_2018_36135_MOESM3_ESM.xlsx-DE_RNA-Gene_name
Caption: corresponding to 125 proteins with a differential phosphorylation status (Supplementary Fig. S5, Supplementary File **S2**)  S2

Genes (394): H3C1, RPS27L, VEZF1, UQCRB, DNTT, WEE1, CD247, SALL2, WRN, UBAP2, BCOR, SUN2, CDK17, RPS8, VAMP2, NME3, SLIRP, TYMS, ZNF638, DNAJC19, UNG, LCP2, BUB1B, PUM3, SDAD1, RPL6, KIF11, TCF12, MYO1G, NSUN5, OSBPL5, KANK4, DDX56, SLC12A2, NOP2, NVL, RPL23, CTSD, CDC20, GTF2E1, TRMT61A, STK17B, UBE2I, TOLLIP, TAF7, SNW1, H4C1, PRKD2, LEF1, DDX54, EPM2AIP1, NOL7, RPL34, ENDOD1, SPAST, LYPLA2, TACC3, HSPH1, SRPRA, TK1, SPAG5, DCAF1, BAZ1B, EMC7, SEMA7A, SUMF2, MIF, EXOC8, MOV10, PPP2R5D, RFC1, DNAJB12, NDUFA11, UHRF1, DTX1, MAP1A, MAGT1, ZGPAT, MORF4L1, CDK13, HAUS6, UPRT, LSM14B, RPL35, MED17, TIGAR, CCNT1, BAIAP2, IDI1, ITGA4, CDK9, MOCS2, KLHL11, TRAPPC10, RPL18, RRP8, PRKCI, BORCS6, TPX2, CA8, MYCBP2, DDX27, REXO4, PDPR, NOB1, RNF168, ERC1, RABGGTA, UTRN, NUCB1, INCENP, GTPBP4, MNAT1, SMAP2, TP53, DIMT1, DNMT1, NXN, ATP5MG, RESF1, RPS13, PDCL3, SUN1, RPS6, ERBIN, NQO2, EIF2B4, STRBP, SLC29A1, MRPL23, CD5, FDFT1, CWF19L2, RTTN, ATP11C, RAVER1, TMX4, IKBKB, TCF7, ITGAM, SASS6, UGDH, RRP1B, LGMN, AURKA, HMMR, RLF, COLGALT1, RPS6KB2, LIMA1, FHL1, TRIT1, RNF2, POLE, ECD, HSPA1A, MED18, EPB41L2, KGD4, TFDP2, ATP2B4, RPL19, CDS2, VCL, IFI16, RABGAP1, PPP1R9B, TSHZ3, ZBTB21, BCAS3, DDX24, DYM, GINS3, RPL37A, LDLR, AASDHPPT, PLK1, NKRF, NCAPG2, SESN2, PDP1, NSA2, KCTD12, TFDP1, DNAJB6, GTF3C3, TOP2B, RBM42, DDX21, DCAKD, CCNA2, PNO1, EXOSC10, LARP4, WDR76, NOC4L, RRAGC, NOTCH3, AAK1, SELENOO, RPS9, GPX1, CCNI2, HSPB1, DERA, SPC25, HEATR1, RPL7A, NOP53, TFAP4, RRP7A, DUSP11, RRM2, TBC1D9B, HAUS5, TATDN1, DENR, VPS28, B2M, GMFB, COA7, KIF20A, STEEP1, CENPC, NOP14, WDR6, ZNF24, GMPPA, SYNE2, AAR2, TOP1, MTMR3, RER1, ZNF574, TMED7, SOAT1, ERCC3, KIF21A, UBTF, RPL8, CKAP2, AKAP8L, ALG1, SLC25A32, MVK, HERC2, GNA15, DNTTIP2, WDR74, GLIPR2, NFKB1, VAMP7, ACAD8, LRSAM1, RPL18A, GSE1, DIAPH1, TSLIG3A, PARD3, PLGRKT, RPL13, RPL24, MED15, ARIH2, CHAC2, REPIN1, KCTD20, KIFC1, DTL, RPL28, TAX1BP3, PXN, FTH1, POLM, GAN, MMAB, HP1BP3, TRIM21, GCSAM, RRN3, PPP2R5C, ARHGAP31, MMACHC, MRPL46, KCTD9, CD1E, COXFA4, RPTOR, AKAP8, UTP20, KIF3A, TTC9C, CPSF4, MAP1S, H1-5, HTRA2, PTPRF, FRMD4B, ZYX, GCAT, ARHGAP15, MICAL1, CD4, FADS2, CEP41, C11orf68, BMP3, TCF3, SMIM12, RAB27A, HLTF, NUTF2, MSMO1, MRPS25, EHMT1, WRNIP1, WDR46, CLSPN, CGGBP1, SLBP, TRIM36, PTGES3, MRPS7, BPTF, RPL14, SCFD2, AS3MT, OSTF1, NRBF2, CCM2, RBM28, ARHGAP19, DOHH, PPP2R5A, UTP14A, BIRC5, GNL3L, CHI3L2, FRG1, TRIM23, NUP42, PES1, PRC1, BCHE, ERCC6L, RBM3, PPIG, BMS1, SMPD3, CDCA2, TRUB1, ITM2C, KIF23, PCYT1A, RPL7L1, CCDC90B, SATB1, SLC7A1, PIR, ZNHIT6, RALY, NIFK, COX7A2L, TSR1, NUMA1, BEND3, RNF25, LIG3, PCYOX1L, ZNF318, RRP12, HMGCL, DDX52, SH2D1A, CASP2, HMGCS1, ZNF423, RPL7, SLC30A7, TRMT10C, DLGAP4, MAP2K4, AGPAT5, ZNF281, ASCC3, SCD5, MRPL13, RPL4, CNPY3, PKMYT1, PLEKHG1, PPP1R12C, PHKA2, ATG7
Column: 41598_2018_36135_MOESM3_ESM.xlsx-DE_protein-Gene_name
Caption: corresponding to 125 proteins with a differential phosphorylation status (Supplementary Fig. S5, Supplementary File **S2**)  S2

Genes (117): NONO, MTA2, PAPOLA, TBC1D15, MCM3, NCBP1, BCL11B, FKBP15, MCM2, DBNL, LUC7L2, SPTBN1, ACIN1, LARP1, SLC4A1AP, PPP1R12C, PUM1, EDC4, PI4KB, PLCL1, UNK, NUFIP2, H4C1, RALGAPA1, DSN1, MPHOSPH10, FXR2, FOXK1, TMPO, RPTOR, EFHD2, STMN1, BCL11A, LCP1, TRIM28, UNG, PGM1, PDHA1, DYNC1LI1, GTF2I, PCM1, RANBP2, WRAP53, UBAP2L, BRAF, SMARCC2, HNRNPC, TK1, RSF1, CDC5L, NUP160, TBC1D9B, STIM1, TFAP4, VIRMA, MCM4, PDS5B, SPTAN1, TKT, HNRNPU, ZBTB21, STX18, H1-5, UBXN7, CFL1, SRPK2, HUWE1, LDHA, ARHGEF2, RCOR1, LRRFIP2, BCLAF1, DENR, DKC1, TP53BP1, RPRD2, TCF3, CHORDC1, MAP1A, RB1, CWF19L2, MAD1L1, N4BP1, ATXN2L, DCP1A, DNTTIP2, GTPBP1, DGCR8, SMARCAD1, LMNB1, RABEP1, CHCHD3, WDCP, TOMM22, LIMA1, TAB1, OSBP, OSBPL11, IGF2BP2, PITPNM2, TOR1AIP1, NUCLEOLIN, SETDB1, NCBP3, HNRNPH1, REPS1, PNN, ARHGAP17, PPP4R2, FIP1L1, RAVER1, BCR, ALKBH5, G3BP1, SGTA, CAD, TMX1
Column: 41598_2018_36135_MOESM3_ESM.xlsx-DE_phosphoprotein-Gene_name
Caption: corresponding to 125 proteins with a differential phosphorylation status (Supplementary Fig. S5, Supplementary File **S2**)  S2

Genes (190): GAN, ZNF318, SUN2, NFKB1, LIMA1, CD5, OSTF1, FADS2, PLK1, RER1, ZYX, PDCL3, PRKD2, IDI1, RPTOR, COA7, EPB41L2, ENDOD1, CCDC90B, TIGAR, MED18, STEEP1, HERC2, GPX1, BAIAP2, RNF25, SOAT1, BEND3, FRMD4B, GLIPR2, TMX4, MSMO1, CHI3L2, HMGCL, VPS28, TACC3, FDFT1, PIR, VAMP7, MED15, RNF168, RBM3, ZBTB21, CKAP2, KANK4, MAP1S, EXOC8, PCYT1A, WDR6, HAUS6, AS3MT, CDS2, EHMT1, EPM2AIP1, DERA, TK1, IKBKB, LCP2, NDUFA11, HMGCS1, CA8, LRSAM1, KCTD20, EMC7, DIAPH1, ASCC3, MRPL13, DTX1, TP53, NRBF2, NQO2, MTMR3, NVL, RABGAP1, MAP2K4, DLGAP4, LDLR, GMFB, TMED7, LYPLA2, RPS27L, B2M, HSPB1, CD1E, DNAJB12, SPAST, PDPR, KIF21A, KCTD12, KGD4, NXN, GTF2E1, MIF, KIFC1, VCL, TRIM23, SYNE2, MMAB, TATDN1, ATP2B4, PPP1R12C, BCAS3, SMPD3, BUB1B, MAP1A, SPC25, PHKA2, MED17, SLC30A7, PRKCI, SMAP2, ERC1, SCFD2, REXO4, CDC20, NME3, ARIH2, MICAL1, SLC12A2, HSPH1, MYO1G, ITM2C, GMPPA, KIF23, TRIM21, SPAG5, MOCS2, DENR, AAR2, PLGRKT, ATG7, DNAJC19, CTSD, CCM2, LGMN, CEP41, RABGGTA, TTC9C, CPSF4, FTH1, PPIG, STK17B, GCAT, COXFA4, PRC1, AAK1, MOV10, EIF2B4, SMIM12, PPP1R9B, SUMF2, ATP5MG, BIRC5, PTGES3, UQCRB, BPTF, NUTF2, FHL1, MNAT1, KIF11, CDK17, HTRA2, TAX1BP3, TSLIG3A, GINS3, SESN2, UTRN, INCENP, TRAPPC10, PXN, NUP42, TSHZ3, SCD5, UBE2I, RNF2, AURKA, RRAGC, HMMR, KCTD9, C11orf68, MVK, UGDH, ERCC6L, RAB27A, ATP11C, WDR46, ERBIN, PDP1, BCHE, ARHGAP15
Column: 41598_2018_36135_MOESM7_ESM.xlsx-Protein_Up-Gene_name
Caption: were nominated as putative host factors which are modulated during HIV replication (Supplementary File **S6**)  S6

Genes (165): SCD5, MMAB, SUMF2, KIF23, RER1, CD5, CDK17, RRAGC, RBM3, WDR6, LYPLA2, MIF, CTSD, ARHGAP15, HERC2, MNAT1, CCDC90B, FHL1, MED15, SMAP2, EXOC8, FADS2, PTGES3, PLK1, EPB41L2, BEND3, PPP1R9B, PRKCI, RPS27L, TRIM21, IDI1, TACC3, KIFC1, FDFT1, GINS3, HTRA2, LDLR, VPS28, KANK4, PDPR, ARIH2, NVL, AURKA, COXFA4, HMMR, CPSF4, ERC1, HAUS6, CA8, HMGCL, CCM2, WDR46, UGDH, SLC12A2, TK1, KGD4, ATG7, LGMN, DIAPH1, PDP1, PHKA2, AS3MT, AAR2, LRSAM1, SPC25, NRBF2, VAMP7, ENDOD1, SPAG5, CKAP2, RPTOR, DNAJC19, FRMD4B, UBE2I, KIF21A, NUP42, SESN2, RABGGTA, KCTD9, SCFD2, SLC30A7, TSHZ3, ATP5MG, MAP1S, MED18, ERCC6L, SUN2, ZNF318, DNAJB12, RABGAP1, PDCL3, TATDN1, VCL, STEEP1, KCTD20, IKBKB, MTMR3, HSPH1, INCENP, TRIM23, TSLIG3A, EHMT1, PCYT1A, OSTF1, GAN, PRKD2, GMFB, MOCS2, ERBIN, UQCRB, PPP1R12C, EIF2B4, MED17, TIGAR, NQO2, PRC1, UTRN, TRAPPC10, MSMO1, GTF2E1, TMX4, PIR, BCHE, GMPPA, SOAT1, DENR, BUB1B, RAB27A, TMED7, BPTF, TP53, RNF25, EMC7, SMIM12, REXO4, STK17B, ATP11C, KIF11, SYNE2, HSPB1, TAX1BP3, DERA, CDC20, ASCC3, TTC9C, MAP1A, CEP41, SPAST, CD1E, MRPL13, DTX1, B2M, EPM2AIP1, MAP2K4, BIRC5, PPIG, NUTF2, FTH1, RNF2, ZBTB21, CDS2, NDUFA11, MOV10, COA7, GPX1
Column: 41598_2018_36135_MOESM7_ESM.xlsx-RNA_not_DE_protein_up-Gene_name
Caption: were nominated as putative host factors which are modulated during HIV replication (Supplementary File **S6**)  S6

Genes (23): NME3, LCP2, PLGRKT, BAIAP2, ATP2B4, CHI3L2, MVK, GCAT, LIMA1, NFKB1, BCAS3, DLGAP4, GLIPR2, MICAL1, NXN, RNF168, MYO1G, PXN, KCTD12, C11orf68, AAK1, ITM2C, ZYX
Column: 41598_2018_36135_MOESM7_ESM.xlsx-RNA_up_protein_up-Gene_name
Caption: were nominated as putative host factors which are modulated during HIV replication (Supplementary File **S6**)  S6

Genes (196): DDX56, RAVER1, UHRF1, RPL8, VAMP2, RPL19, TOP1, RPL34, DTL, RPL4, SEMA7A, RPL28, EXOSC10, TOP2B, ACAD8, SRPRA, WRN, TAF7, PES1, H1-5, ERCC3, AASDHPPT, IFI16, HEATR1, GTF3C3, CWF19L2, ZNF423, NOP14, CGGBP1, MMACHC, MYCBP2, PPP2R5A, TRIT1, RRP12, KIF3A, RPL18, RRP1B, MRPL23, CD4, NOL7, PCYOX1L, ECD, NUMA1, GNL3L, TRUB1, FRG1, TRMT10C, LSM14B, RPS6, OSBPL5, HP1BP3, SALL2, ARHGAP31, REPIN1, SASS6, NSUN5, SH2D1A, MRPS25, CD247, UTP14A, RRN3, DOHH, PPP2R5C, RBM28, ITGA4, RPL7, DNTT, ZNF24, AKAP8L, CDK9, TFDP1, RPL18A, MAGT1, RLF, CLSPN, MORF4L1, GSE1, ARHGAP19, GCSAM, PKMYT1, CHAC2, TYMS, TCF3, TPX2, CASP2, WDR76, NUCB1, BORCS6, RRP8, ZNF281, DDX21, GNA15, DNAJB6, RPL7A, RRP7A, DIMT1, NSA2, BAZ1B, PNO1, TFDP2, WRNIP1, TCF7, RPS9, STRBP, LEF1, POLE, RPL14, RPL37A, POLM, RRM2, CCNT1, WEE1, RFC1, PLEKHG1, PTPRF, RALY, BMS1, NOP53, DCAF1, SLIRP, TBC1D9B, VEZF1, CENPC, SLC7A1, DCAKD, TOLLIP, UPRT, RPL24, PPP2R5D, PUM3, RPL23, CDK13, AGPAT5, RPS6KB2, UNG, SLBP, TRIM36, TCF12, RPS8, RPL7L1, NOTCH3, DDX27, RPL35, CNPY3, RPS13, ZGPAT, AKAP8, RESF1, PARD3, HLTF, TRMT61A, NIFK, GTPBP4, RBM42, DUSP11, NOP2, DDX52, CCNA2, DDX24, UBTF, MRPS7, LIG3, NOB1, UTP20, COLGALT1, SUN1, NCAPG2, SATB1, LARP4, ZNHIT6, SLC29A1, NOC4L, KLHL11, SDAD1, BCOR, RPL13, DNMT1, ZNF574, DDX54, TSR1, CCNI2, MRPL46, RTTN, DYM, UBAP2, ZNF638, CDCA2, KIF20A, DNTTIP2, SLC25A32, COX7A2L, NKRF, TFAP4, WDR74, ALG1, SNW1
Column: 41598_2018_36135_MOESM7_ESM.xlsx-Protein_down-Gene_name
Caption: were nominated as putative host factors which are modulated during HIV replication (Supplementary File **S6**)  S6

Genes (170): ZNF24, PPP2R5D, RPL4, LSM14B, WEE1, HP1BP3, NSA2, GTF3C3, NUCB1, ARHGAP19, RPL7, SNW1, RPL14, DOHH, LIG3, RALY, COX7A2L, BORCS6, VAMP2, ZNF423, RPS9, TBC1D9B, CCNT1, DNMT1, NCAPG2, TOP2B, RPS6, RPL7L1, NSUN5, CLSPN, TOP1, MAGT1, FRG1, WDR74, DNTTIP2, DDX56, COLGALT1, SEMA7A, DNAJB6, TPX2, RPS8, AKAP8, UTP14A, RBM42, MMACHC, BMS1, CHAC2, POLM, ZGPAT, SLC25A32, LEF1, NKRF, SLC7A1, ZNF638, NOP2, ACAD8, CNPY3, NOB1, MRPL46, RPL34, DDX54, TFDP2, RPL28, CASP2, PPP2R5A, OSBPL5, PCYOX1L, DCAKD, RPL24, POLE, CDK9, SALL2, AKAP8L, RRP8, TAF7, PNO1, RPL19, CD4, SLBP, PES1, MYCBP2, RRP7A, CENPC, TRUB1, TFDP1, RRP12, REPIN1, NOP53, RFC1, CGGBP1, TRMT10C, RAVER1, DDX24, MRPS7, GNL3L, MORF4L1, SASS6, BCOR, DUSP11, PTPRF, RPL35, DIMT1, EXOSC10, CDCA2, UBAP2, RPL7A, MRPL23, RBM28, DDX52, NOC4L, RRP1B, SUN1, HLTF, ZNHIT6, RTTN, UPRT, RPL23, PKMYT1, HEATR1, RPL13, WRNIP1, DCAF1, TRIT1, RESF1, PPP2R5C, RPS13, UTP20, TRMT61A, ZNF574, DNTT, RPS6KB2, RPL18A, ECD, GTPBP4, PUM3, DTL, RPL8, TSR1, SLIRP, TOLLIP, SDAD1, RRN3, CWF19L2, AASDHPPT, MRPS25, NOL7, STRBP, PLEKHG1, CD247, TCF7, TCF3, NUMA1, NOP14, ALG1, KLHL11, RPL37A, ERCC3, PARD3, WDR76, DYM, VEZF1, ZNF281, DDX27, CDK13, TYMS, SRPRA, TCF12, WRN, RPL18, BAZ1B
Column: 41598_2018_36135_MOESM7_ESM.xlsx-RNA_not_DE_protein_down-Gene_name
Caption: were nominated as putative host factors which are modulated during HIV replication (Supplementary File **S6**)  S6

Genes (25): IFI16, KIF3A, NIFK, KIF20A, UBTF, DDX21, UHRF1, SATB1, NOTCH3, GNA15, ITGA4, TFAP4, RLF, SH2D1A, SLC29A1, UNG, CCNA2, GSE1, TRIM36, GCSAM, CCNI2, H1-5, RRM2, AGPAT5, LARP4
Column: 41598_2018_36135_MOESM7_ESM.xlsx-RNA_down_protein_down-Gene_name
Caption: were nominated as putative host factors which are modulated during HIV replication (Supplementary File **S6**)  S6

Paper: PMC6338737 (part 2 of 2)
